Paper: PMC8834129
Gene lists read by software from the paper's tables and supplementary files (Rummagene). Names were converted to human gene symbols, whatever the organism studied; row order is not kept.

Column: cells-11-00517.nxml--Disease
Caption: presence of an expanded CAG repeat tract in the coding sequences of various genes (**Table 1**)  Characteristics of polyQ diseasesIntermediateATN1HTTARATXN1ATXN2ATXN3CACNA1AATXN7TBP
Genes (8): TBP, AR, ATN1, CACNA1A, ATXN3, HTT, ATXN1, ATXN7
